Paper: PMC10290102
Source: Rummagene, which extracts columns of genes from supplementary tables. Genes are given as human symbols even where the study used another organism, and not in the table's order.

Column: 41467_2023_Article_39291.pdf-2-best_match
Genes (5): CTCFL, HNF1A, NFIX, TBXT, TCF3
